Paper: PMC10812537
Gene lists read by software from the paper's tables and supplementary files (Rummagene). Names were converted to human gene symbols, whatever the organism studied; row order is not kept.

Column: animals-14-00213.nxml-Table_3-Gene_5
Genes (10): AMH, CADM2, DISC1, IGFBP1, LGR5, LONRF1, RSPH14, SGO2, SLC39A10, TLR4
